Paper: PMC11617192
Source: Rummagene, which extracts columns of genes from supplementary tables. Genes are given as human symbols even where the study used another organism, and not in the table's order.

Column: ti-37-13796.nxml-TABLE_5-Unnamed_0
Genes (6): CD8A, CD47, CD274, CD4, PECAM1, CD68
